Paper: PMC5137879
Gene lists read by software from the paper's tables and supplementary files (Rummagene). Names were converted to human gene symbols, whatever the organism studied; row order is not kept.

Column: pgen.1006453.s007.xlsx-DNA_Repln_Fig4D-E-Scerevisiae_ortholog_ID
Caption: [55–58]. We filtered the resulting gene lists by periodicity in S. cerevisiae (Fig 2A, **S6 Table**)  Conservation of budding, S-phase, and M-phase genes.S. cerevisiae genes involved in bud formation and growth (154, Excel Tab 1, [50–52]), DNA replication (103, Excel Tab 2, [50,53,54]), and spindle formation, mitosis, and mitotic exit (258, Excel Tab 3, [50,55–58]) were identified and filtered by periodicity (columns 1, 3, 4). The S. cerevisiae periodic cell-cycle gene lists (77 budding, 61 DNA replication, 143 mitosis) were then queried for C. neoformans orthologs in budding (61), S-phase (53), and M-phase (87) genes, along with respective periodicity ranks (columns 5, 7, 8). Gene ordering by peak time of expression from Fig 4 is also shown (columns 2, 6).(XLSX)  Click here for additional data file
Genes (52): REV3L, ORC2, MCM3, MSC, MAD2L2, DBF4, CDC45, NR4A2, POLH, MCM2, RAD1, RIF1, RFC5, CDC6, MRC1, WDHD1, CDC7, DNA2, FOXO1, RAD9A, CHEK1, SETD2, RFC1, TOP1, CHEK2, RFC4, ORC6, MCM7, RIMS1, TICRR, ORC1, RFC3, FOXG1, ATM, MCM5, RAD17, MSI1, CHL1, MCM6, ORC4, MCM4, ATR, GINS3, TGFBI, ORC3, SUPT16H, RFC2, ABCC8, MCM10, GINS4, ORC5, ENG
